Gene lists read by software from the paper's tables and supplementary files (Rummagene). Names were converted to human gene symbols, whatever the organism studied; row order is not kept.

Genes (10): MTF1, DLD, PDHA1, LIAS, FDX1, GLS, LIPT1, DLAT, CDKN2A, PDHB
Column: Table_1.xlsx-Table_S1-Cuproptosis_regulators-Cuproptosis_regulators
Caption: information. The 10 cuproptosis regulators identified by Tsvetkov et al. (6) were used ( **Table S1**)  Click here for additional data file

Paper: PMC9559227
